Paper: PMC9551284
Source: Rummagene, which extracts columns of genes from supplementary tables. Genes are given as human symbols even where the study used another organism, and not in the table's order.

Column: fphar-13-923188.pdf-3-Gene_names; fphar-13-923188.nxml--Gene_names
Caption: under the conditions shown in Figure 4. The six top-ranked core targets by Degree (**Table 2**)  Core target information of Ligusticum chuanxiong-Piper longum couplet medicines in the treatment of migraineHSPA5EEF1A1FUSRPS27ATARDBPTUBB
Genes (6): EEF1A1, FUS, HSPA5, RPS27A, TARDBP, TUBB
